Paper: PMC4682386 (part 1 of 2)
Gene lists read by software from the paper's tables and supplementary files (Rummagene). Names were converted to human gene symbols, whatever the organism studied; row order is not kept.

Column: pone.0143496.s005.xlsx-Gene_lists-All_predicted_targets
Caption: annotation clustering revealed no cluster directly involved with atopic dermatitis, asthma or allergic rhinoconjunctivitis (**S4 File**)  Probiotic vs placebo DAVID results.Probiotic vs placebo: Functional analysis for differentially expressed breast milk miRNAs(XLSX)  Click here for additional data file
Genes (490): ABCD2 ABRAXAS2 ACSL1 ACTC1 ACTN1 ADGRB3 ADIPOR2 AFAP1L1 AIF1L AKAP19 AKIRIN1 ANKRD34A AP3M1 APH1B APLN ARAF ARF6 ARG1 ARHGEF12 ARID4B ATOSA ATXN7L2 B2M B3GAT1 B3GAT2 BCAT1 BCL9 BEND3 BIVM BMI1 BMP5 BPNT2 BRCC3 BTG2 C3orf70 C5orf15 C5orf47 C6orf120 C6orf62 C7orf25 CA2 CACNA1I CAPN10 CCDC24 CCDC6 CCDC89 CCN2 CDC20B CDC42SE2 CDCA7L CDH2 CDS1 CELF4 CELF6 CERT1 CHFR CHM CHST8 CLDN2 CLK3 CLNK CNOT7 COA1 COA5 COL1A1 COMMD3-BMI1 COMMD8 CPNE8 CREBZF CSMD3 CTNNA2 CTNND2 CTTNBP2NL DAZAP1 DCBLD2 DCUN1D1 DCX DDX21 DERL2 DHX29 DIRAS2 DKK2 DLG2 DNAJC13 DNAJC3 DOLPP1 DPF3 DPP6 DUSP5 DYNC1I2 EDEM1 EIF3J ELMO1 ELOVL5 EPHA8 EPS8 ERC2 ERGIC2 EXOC5 FAAP100 FAM13A FAM162B FAM171B FAM217B FAM3C FBRSL1 FBXO28 FHL5 FHOD3 FLNC FLRT3 FRZB FUT9 FYCO1 FZD4 GAB2 GABRB2 GALNT13 GALNT3 GALNT4 GDE1 GDPD5 GET4 GHITM GJA1 GLCE GNAI2 GNAI3 GNAO1 GNAS GNG13 GNG3 GOLT1B GPR153 GPR161 GPR45 GPR63 GPRC5B GREM1 GRM3 GSKIP GUCY1A2 H3-3A HAPLN1 HCFC1 HCN3 HECTD2 HIVEP1 HLF HNRNPA3 HOOK1 HOXA1 HOXB2 HOXB3 HOXD10 HPGD HS3ST2 HS3ST3B1 HS6ST3 HSD11B1 IDH3A IGFBP3 INHBB INSYN2A INSYN2B INTS6 IRAG1 ITM2C ITSN1 JADE1 JDP2 JMY KAT8 KCND1 KCNIP3 KCNJ6 KCNK12 KCNK15 KCNT1 KCTD9 KGD4 KIAA0040 KIF2A KIRREL3 KIT KLF9 KLHDC8A KLHL13 KLHL23 KLHL29 L3MBTL3 L3MBTL4 LARP4B LASP1 LGR4 LHFPL6 LHX1 LMLN LMNB1 LMO3 LMO7 LPCAT1 LRIG1 LRRC55 LRRFIP1 LRRN1 LTAP1 LYPD6B LYSMD3 LYVE1 MAFG MAGI2 MAL MAN2A1 MARCHF4 MARCKS MBNL1 MBNL2 MCC MCF2 MDGA1 MDGA2 MED17 MED28 METTL21A MID2 MIER3 MINAR1 MINDY2 MITF MME MOSPD1 MRGBP MSL2 MTF2 MTMR1 MTMR12 MVB12B MYO16 MYORG MYT1L NCAN NECAB1 NECTIN1 NEURL4 NF2 NFATC3 NFIA NHLRC3 NHSL3 NMT2 NPAS2 NPY1R NRXN1 NRXN3 NUDT10 NUMB NUP50 OBI1 ONECUT2 ONECUT3 ORC2 OTP OTUD7B OTX2 PAG1 PAIP2 PALM2AKAP2 PAN3 PBX2 PCDH8 PCMTD2 PCNP PDE7A PDE8B PDGFRA PDYN PEX5L PHAF1 PHETA1 PIEZO2 PIK3C2A PIK3R1 PLCG1 PLCL2 PLD5 PLGRKT PLPPR4 PLXDC2 PLXNC1 POC1B-GALNT4 POLD3 POMGNT1 PPP1CB PPP1CC PPP2R2A PPP2R2C PPP2R5A PPP4R2 PPP4R3B PRKAR2B PRKG1 PTP4A1 PTPRA PTPRK PTPRM PTS PURA PURB RAB6A RAB8A RABGAP1L RANBP10 RANGRF RAP1GAP RAPGEF4 RASSF2 RASSF5 RBM18 RBM47 RCBTB1 RCC1 RELN RET RGS17 RHOA RHOBTB1 RIC3 RIMBP2 RIMS4 RIPOR2 RNF103 RNF139 RNF149 RNF19B RNF220 RNF38 RNF41 RNF7 RNH1 ROBO1 ROBO2 RORB RPS6KA3 RPS6KA6 RRP1B RTN3 RUNX2 RYBP RYK S1PR3 SASH1 SATB2 SCN2B SCRT1 SDC2 SEC61A1 SEMA6A SENP1 SEPHS1 SERBP1 SERINC5 SERP1 SERPINI1 SERTAD2 SERTAD4 SETBP1 SFMBT1 SGCZ SH3D19 SH3KBP1 SHANK2 SHC4 SHISA6 SHOC2 SIK2 SIVA1 SKAP1 SLAIN2 SLC12A2 SLC16A10 SLC16A14 SLC17A6 SLC18A2 SLC24A4 SLC35B2 SLC35F1 SLC39A1 SLC6A1 SLCO5A1 SMCHD1 SMIM15 SMUG1 SMYD1 SNTB2 SNX18 SNX4 SOCS3 SOCS6 SOCS7 SORCS1 SOST SOX5 SPOCK3 SPRED1 SPRED2 SPSB1 SRGAP2 SSR1 SSR3 ST8SIA4 ST8SIA5 STAM2 STXBP1 SUMO2 SV2A SYCE3 SYS1 SYT13 TAC1 TACC1 TAF11 TBC1D8B TCF12 TCF19 TFAP2E THTPA TMEM123 TMEM132B TMEM150C TMEM151A TMEM163 TMEM178A TMEM25 TMX1 TNC TOB1 TOX2 TOX3 TP53INP1 TPBGL TPD52 TRARG1 TRIM71 TRIM9 TRMT9B TRPC3 TSHZ2 TSPAN3 TSPAN5 TTC39C TUB TXLNG TXNDC5 UBE2D1 UBE2E2 UBE2G1 UBE2H UBE2V2 UBQLN2 UBR3 UGT8 UQCR10 USP32 USP34 VASH2 VAT1 VOPP1 VSIG8 VWC2 VXN WDR26 WNT2B YEATS4 YPEL2 YWHAZ ZBTB11 ZC4H2 ZFX ZMAT4 ZMIZ2 ZNF202 ZNF385A ZNF462 ZNF583 ZNF609 ZNF654 ZNF831 ZRANB1 ZWILCH

Column: pone.0143496.s005.xlsx-Unmapped-FAM214A
Genes (14): COMMD3-BMI1 FAM217B GSKIP KAT8 METTL21A MVB12B PIEZO2 PLGRKT POC1B-GALNT4 SMIM15 SYCE3 TMEM178A TRMT9B TXLNG

Column: pone.0143496.s005.xlsx-Selected_annoations-Gene_symbol
Genes (12): BMP5 CA2 DCX INHBB MAL NFATC3 PIK3R1 PLCG1 RHOA SKAP1 SOCS3 TOB1

Column: pone.0143496.s003.xlsx-Unmapped-ABHD17C
Caption: annotation clustering analysis, gene ontology and pathway analysis conducted in DAVID is provided in **S2 File**  Top20 DAVID results. Highly Expressed breast milk miRNAs: Functional analysis for predicted targets of top 20 miRNA(XLSX)  Click here for additional data file
Genes (162): ACKR2 AJUBA AMER1 AMER3 ANAPC15 ARHGEF26 ARHGEF38 ATOSA ATOSB ATXN7L3B BEAN1 BLOC1S5 BLOC1S6 C19orf81 C8orf44-SGK3 CACFD1 CACUL1 CAMSAP2 CCDC177 CCDC178 CCDC71L CCSAP CCSER1 CDIP1 CEP41 CERS5 CNEP1R1 CNTRL COMMD3-BMI1 CPED1 CRACDL CREBRF CTPS1 DAW1 DENND6A DESI1 DESI2 EOGT EPG5 FAM217B FAM219A FAM220A FAM222A FAM222B FOCAD GALNT15 GEMIN2 GMNC GPR75-ASB3 GSKIP GUCD1 HSPE1-MOB4 IQCJ-SCHIP1 IRF2BPL KAT6B KAT7 KATNBL1 KLHL42 KMT2C KMT2E KNOP1 KNSTRN KXD1 LAMTOR1 LAMTOR3 LRRC73 MAP3K21 MAU2 MCMBP METTL21A MICOS10 MICU3 MIDEAS MIEF1 MIMS1 MLIP MOB1A MOB1B MOB3C MSANTD2 MSANTD3-TMEFF1 MSANTD4 MTCL1 MZT1 NABP1 NCMAP NDNF NYAP1 NYAP2 PALD1 PCNX4 PITHD1 PNISR POGLUT1 POTEM PPP1R18 PPP6R1 PRR14L PTBP3 R3HDM4 RBFOX1 RBFOX2 RBFOX3 RMDN3 RPL36A-HNRNPH2 RUBCNL SBSPON SCAF4 SFSWAP SKIDA1 SLC35E2B SLC52A3 SMG8 SMIM12 SMIM14 SMIM17 SMIM3 SMIM5 SMLR1 SOWAHA SOWAHC SPDL1 SPRYD7 SPTSSA SREK1 SREK1IP1 SRSF1 SRSF10 SRSF11 SRSF2 SRSF3 SRSF6 SRSF7 SRSF9 STMP1 STRIP1 SUCO SZRD1 TCAIM TEPSIN TMEM178B TMEM234 TMEM236 TMEM237 TMEM255A TMEM260 TMEM52B TRAPPC8 TRMT10B TSPEAR TVP23B UMAD1 UQCC1 VCPKMT VIPAS39 VSTM4 VSTM5 WBP1L YBX3 ZBTB18 ZNF106 ZSCAN25

Column: pone.0143496.s006.xlsx-Gene_lists-All_predicted_targets
Caption: negative regulation of metabolic processes involving RNA, macromolecules and of transcription and gene expression (**S5 File**)  AD vs nAD DAVID results.Atopic dermatitis versus no atopic dermatitis: Functional analysis for differentially expressed breast milk miRNAs.(XLSX)  Click here for additional data file
Genes (2235): A4GNT ABCB9 ABCC10 ABCC5 ABCF1 ABHD17C ABHD6 ABI3BP ABL1 ABL2 ACER2 ACER3 ACKR2 ACOX1 ACP3 ACRV1 ACSL3 ACSL6 ACTC1 ACTN1 ACTR2 ACTR3 ACTR3C ACVR1 ACVR1B ACVR1C ACVR2A ACVR2B ADAM11 ADAM12 ADAM15 ADAM19 ADAM22 ADAM9 ADAMTS3 ADAMTS5 ADAMTS8 ADD3 ADGRA3 ADGRG2 ADGRL2 ADIPOR2 ADO ADORA2B ADRA1D ADRA2A ADRB1 ADRB2 ADRB3 AEBP2 AEN AFF2 AGO3 AGO4 AHCTF1 AHSG AIFM1 AK2 AK4 AKAP12 AKAP19 AKAP6 AKIRIN1 AKT3 ALAD ALKBH1 ALOX12 ALX1 AMER3 AMMECR1L AMOT AMOTL2 AMT ANAPC4 ANGPTL2 ANKHD1-EIF4EBP3 ANKIB1 ANKRA2 ANKRD10 ANKRD13A ANKRD17 ANKRD27 ANKRD46 ANKS1B ANLN ANO3 ANO4 ANXA11 AOC1 AP1AR AP1S1 AP2A1 AP2B1 AP3S1 AP4E1 APBB3 APLN APP APPBP2 APPL1 APTX AQP11 ARF4 ARG2 ARGLU1 ARHGAP18 ARHGAP20 ARHGAP24 ARHGAP28 ARHGEF12 ARHGEF15 ARHGEF26 ARHGEF38 ARHGEF7 ARID3A ARID3B ARID4A ARK2C ARL15 ARL2 ARL3 ARL4A ARL4D ARL5A ARL6IP6 ARMC10 ARMC12 ARMCX1 ARMCX2 ARPC5 ARPC5L ARPP19 ARRB1 ARRDC4 ASAP1 ASB3 ASB6 ASB7 ASCL1 ASF1A ASH1L ASPNAT ATG5 ATG9A ATL2 ATOSA ATOSB ATP1B1 ATP2A2 ATP2B4 ATP7A ATP8A1 ATP8B4 ATPAF1 ATXN1L ATXN2 ATXN7L1 ATXN7L3 ATXN7L3B AXIN2 AZIN1 B3GNT5 B3GNT7 B4GALT1 B4GALT5 B4GALT6 BACE1 BACH1 BAG1 BAG5 BATF3 BCAP29 BCAT1 BCL2 BCL2L1 BCL2L11 BCL2L2 BCL7A BCL9 BCOR BCORL1 BDNF BDP1 BECN1 BEGAIN BEND4 BEND7 BEST3 BEST4 BFAR BICD1 BIN1 BIN3 BLOC1S1 BLOC1S5 BLOC1S6 BMP5 BMPR1A BNC1 BOLA3 BORCS6 BPIFA1 BPTF BRD10 BRMS1L BRSK2 BRWD3 BSND BTAF1 BTBD10 BTBD3 BTBD9 BTF3 BTF3L4 BTG1 BTG2 BTLA BTN1A1 BTRC BZW1 BZW2 C11orf24 C11orf68 C17orf58 C17orf78 C19orf44 C19orf47 C1QL3 C1orf21 C2orf42 C2orf72 C3orf52 C5orf24 C8orf44-SGK3 C8orf58 C9orf72 CA10 CA7 CA8 CACFD1 CACHD1 CACNA2D1 CACNB4 CACNG3 CACNG4 CACUL1 CADM2 CADM3 CALB2 CALCR CALHM5 CALM1 CALN1 CALU CAMK2D CAMK2G CAMK2N1 CAMK2N2 CAMSAP1 CAMTA2 CANT1 CAPN1 CAPN3 CAPN5 CAPZA1 CAPZA2 CARD10 CARF CARM1 CARMIL1 CARNMT1 CARS1 CASK CASKIN1 CASP3 CASP5 CASP7 CASR CAT CATSPERG CAV3 CAVIN4 CBFA2T3 CBLC CBX2 CBX3 CBX4 CCDC117 CCDC144A CCDC148 CCDC178 CCDC28A CCDC43 CCDC71L CCDC85C CCL1 CCL2 CCL22 CCL3 CCL3L1 CCL3L3 CCL7 CCL8 CCN1 CCN6 CCND1 CCNE1 CCNE2 CCNF CCNJ CCNJL CCNK CCNO CCNQ CCNT2 CCNY CCNYL1 CCR3 CCR7 CCSAP CD163 CD164 CD200R1 CD207 CD28 CD69 CD80 CD86 CDC14A CDC23 CDC25A CDC27 CDC34 CDC37L1 CDC42EP2 CDC42SE1 CDC42SE2 CDCA4 CDCA7 CDCA8 CDH20 CDH22 CDIN1 CDK17 CDK5R1 CDK8 CDKN1A CDKN1B CDKN2AIP CDV3 CDX2 CEBPB CEBPD CELF3 CELF4 CEMIP2 CENPB CENPV CEP135 CEP164 CEP55 CEP76 CEP85L CEPT1 CERCAM CERK CERT1 CFAP45 CFDP1 CFL2 CHAC1 CHD1 CHD2 CHD7 CHD9 CHEK1 CHIC1 CHL1 CHORDC1 CHP1 CHPT1 CHRD CHRNA7 CHST1 CHST2 CHSY3 CHUK CIAO2A CIAPIN1 CIDEB CISH CLASP2 CLCN3 CLCN4 CLDN12 CLIP2 CLP1 CMPK1 CNIH2 CNIH3 CNKSR2 CNOT6L CNOT7 CNOT8 CNPPD1 CNTD1 CNTFR CNTN4 CNTNAP1 CNTRL COA8 COBLL1 COIL COL12A1 COL13A1 COL14A1 COL15A1 COL1A1 COL1A2 COL23A1 COL24A1 COL25A1 COL27A1 COL4A1 COL4A2 COL4A6 COL9A1 COL9A3 COP1 COPS2 COPS7B COTL1 CPA4 CPD CPEB1 CPEB2 CPEB3 CPEB4 CPED1 CPLX4 CPNE8 CPSF4 CPZ CRACDL CRCT1 CREBRF CREBZF CRIM1 CRK CRKL CRTAP CRY2 CRYBG2 CSAD CSF1R CSNK1A1 CSRNP1 CSRNP3 CTDSPL2 CTHRC1 CTNNBIP1 CTNS CTPS1 CUL2 CXCL10 CYB561 CYB561D1 CYGB CYP19A1 CYP24A1 CYP26A1 CYP26B1 CYP46A1 CYRIA CYRIB CYSLTR1 CYTH3 CYYR1 DACT1 DAGLA DAPK1 DAW1 DBF4 DCAF10 DCAF12 DCAF15 DCAF7 DCBLD1 DCP1A DCPH1 DCUN1D1 DCUN1D2 DCUN1D4 DDAH1 DDI2 DDIT4 DDX19A DDX19B DDX3Y DESI1 DESI2 DEUP1 DEXI DGKE DGKZ DHX57 DIAPH2 DIPK2B DKK3 DLEU7 DLGAP1 DLGAP2 DLGAP4 DLL1 DLL4 DLST DMP1 DMRTC1B DMTF1 DNAAF9 DNAJA2 DNAJB4 DNAJB5 DNAJB9 DNAJC13 DNAJC16 DNAJC25 DNAJC25-GNG10 DNAJC27 DNM3 DNPEP DOCK7 DOLPP1 DPF2 DPH1 DPH3 DPM2 DPP10 DPP3 DPY19L4 DPY30 DPYSL3 DR1 DRC5 DRC9 DSTN DTX2 DTX4 DUSP1 DUSP16 DUSP22 DUSP4 DUSP6 DUSP8 DUSP9 DYNC1I1 DYRK1A DYRK1B DZIP1 E2F2 E2F3 E2F5 E2F6 E2F7 EAF1 EBI3 EDAR EDEM3 EDN1 EDNRA EEA1 EED EEF2K EFCAB10 EFHD2 EFNB2 EGLN1 EGLN2 EIF2B5 EIF3M EIF4B EIF4E EIF4EBP2 EIF4EBP3 EIF4G2 EIF4G3 EIF5A ELAVL2 ELAVL4 ELF2 ELF4 ELL2 ELMO1 ELMO2 ELMOD1 ELMOD2 ELOVL4 ELOVL5 ELOVL6 ELP1 EMB EMC4 EMILIN3 EMX2 EN1 ENAH ENO1 ENTPD7 ENTREP2 ENTREP3 EP300 EPB41 EPB41L2 EPC1 EPC2 EPG5 EPHA1 EPHA3 EPHA4 EPHA7 EPS8 ERBB3 ERCC4 ERG ERGIC1 ERI2 ERLEC1 ERLIN1 ERO1A ESCO1 ESPL1 ESR1 ESRP1 ESRRA ESRRG ESYT2 ETNK2 ETV1 ETV3 EVX2 EXOC3L2 EXOC5 EXTL2 EXTL3 EYA1 EYA2 EZH1 FAM110B FAM110C FAM117A FAM133A FAM133B FAM135A FAM13A FAM13C FAM169A FAM222B FAM43A FAM81A FAM89B FAM91A1 FANCA FANCF FAP FAS FASLG FASN FAT4 FBRS FBXL14 FBXL19 FBXO11 FBXO17 FBXO21 FBXO28 FBXO32 FBXO33 FBXO45 FBXO46 FBXW2 FBXW7 FERMT2 FGF18 FGF20 FGF7 FGFR1 FHIP2A FICD FIGN FKBP1A FKBP1B FKBP1C FKBP3 FKRP FLT3 FMNL2 FMO2 FNBP4 FNDC3A FNIP1 FNIP2 FNTA FOSL1 FOSL2 FOXD1 FOXG1 FOXP2 FRAT2 FRMD4B FRMD6 FRY FRYL FRZB FSD1 FSD2 FTL FUCA1 FURIN FUT9 FXR1 FZD3 FZD4 FZD6 G0S2 G2E3 GABARAPL1 GABBR2 GABPA GABRA5 GABRA6 GABRB1 GABRB2 GADD45A GADD45G GALC GALE GALNT1 GALNT15 GALNT2 GALNT3 GALNT7 GALR1 GAN GAS7 GATA5 GATD3 GATM GCC2 GCLC GCNT4 GDE1 GDF6 GDNF GDPD1 GEMIN7 GFPT2 GHR GHRHR GIPC1 GJA1 GJA5 GJA9 GK5 GLCCI1 GLDC GLIS2 GLRX GLS2 GLUD1 GLUD2 GMNC GNA12 GNA13 GNAI2 GNAI3 GNAL GNAO1 GNAQ GNB2 GNG10 GNG5 GNPDA1 GNPTAB GNS GOLGA1 GOLGA4 GOLGA7 GORASP2 GPAT4 GPATCH3 GPATCH8 GPC6 GPCPD1 GPN1 GPR107 GPR132 GPR137 GPR150 GPR156 GPR157 GPR26 GPR61 GPR63 GPR75-ASB3 GPSM3 GRAMD2A GRAMD2B GRB10 GREB1L GRID2IP GRM3 GRM5 GRM7 GRPEL2 GSG1L GSKIP GSTCD GTF2A2 GTF2H1 GTF2I GXYLT1 GYG2 H2AX H3-3B H3-5 HABP4 HAND1 HAPSTR1 HAS2 HAT1 HBEGF HDGF HDIP1 HDX HECTD1 HECTD2 HELLS HELZ HEPHL1 HERPUD2 HIC1 HIC2 HIF3A HIGD1A HIPK3 HIVEP1 HLF HLX HMBOX1 HMGA1 HMGA2 HMGB3 HNF1B HNRNPA1 HNRNPA3 HNRNPD HNRNPR HOMER1 HOOK1 HOXA1 HOXA10 HOXA11 HOXA4 HOXB1 HOXB8 HOXC11 HOXC8 HOXD1 HOXD8 HRK HS2ST1 HSBP1 HSPA4L HSPE1-MOB4 HTR1E HTR2A HTRA3 IARS1 ICMT ICOS ICOSLG IDH1 IDH2 IER5 IFT20 IGDCC3 IGDCC4 IGF1R IGF2BP1 IGF2BP2 IGF2BP3 IGLON5 IGSF1 IHH IKBKB IKBKE IKZF4 IL10 IL10RA IL12A IL13 IL13RA1 IL1RAPL2 IL31 IMMP2L IMPG2 INO80D INO80E INPP5A INSIG2 INSR INTS6L INTS8 IP6K3 IPO7 IPPK IQCB1 IRAK1 IRAK2 IRF1 IRF2BP1 IRF5 IRS1 IRS2 IRX4 ISL1 ISL2 ISLR ISOC1 IST1 ITGA10 ITGA2 ITGA4 ITGA6 ITGA8 ITGB3 ITGB3BP ITGB8 ITPRIPL1 ITSN1 JAG1 JAK1 JAKMIP2 JAKMIP3 JARID2 JDP2 JPH1 JPH4 JUNB KANK1 KAT5 KAT6B KAT7 KATNBL1 KBTBD2 KBTBD4 KBTBD6 KBTBD7 KCNC1 KCNC2 KCNE3 KCNE5 KCNJ11 KCNJ2 KCNJ3 KCNK10 KCNN4 KCNQ4 KCNQ5 KCTD10 KCTD16 KCTD17 KCTD19 KCTD21 KCTD8 KDM3A KDM4C KDM6B KDM7A KDSR KHNYN KIAA0040 KIAA1328 KIAA1958 KIF21A KIF23 KIF2A KIF5A KIF5C KIRREL3 KLC1 KLF10 KLF11 KLF5 KLF7 KLF9 KLHDC10 KLHDC8B KLHL13 KLHL15 KLHL18 KLHL20 KLHL23 KLHL31 KLHL42 KLK10 KMT2C KPNA4 KPNA5 KREMEN1 KRIT1 KRTAP4-4 KXD1 LAMTOR3 LANCL1 LARGE1 LARGE2 LAS1L LATS2 LBH LBR LCLAT1 LCOR LDB1 LEMD3 LFNG LGALS1 LGI1 LGR4 LHX1 LHX5 LHX8 LHX9 LIFR LIMCH1 LIMD1 LIMD2 LIMK2 LIN28A LIN28B LIN7C LIPE LIPH LIPT2 LITAF LMAN2L LMBR1L LMX1A LOXL4 LPGAT1 LRCH1 LRFN2 LRIG1 LRIG2 LRIG3 LRMDA LRP1B LRP5 LRP6 LRRC17 LRRC20 LRRC57 LRRC73 LRRC8B LRRC8D LRRN3 LSM11 LSM14B LTB4R LUC7L3 LURAP1 LURAP1L LYN LYSMD3 LYVE1 LZIC MAB21L1 MAB21L2 MACROD2 MAFK MAGI2 MALL MAML1 MAMSTR MAN1A2 MAP1LC3B MAP2K1 MAP2K3 MAP3K1 MAP3K12 MAP3K13 MAP3K2 MAP3K21 MAP3K5 MAP4 MAP4K3 MAP7 MAPK1 MAPK10 MAPK14 MAPK6 MAPK8 MARCHF4 MARCHF5 MARCHF9 MARS2 MAT2A MATN2 MAX MBLAC2 MBNL1 MBNL2 MBNL3 MBOAT1 MBTPS2 MDM4 MECOM MECP2 MED26 MED28 MED6 MED8 MEF2D MEIS2 MEOX2 METAP2 MEX3B MFAP3L MFGE8 MFN2 MFSD11 MGA MIA3 MIB1 MICAL1 MICOS10 MICOS13 MIEF1 MIGA1 MIMS1 MINDY1 MINPP1 MIOS MIPOL1 MKNK1 MKRN3 MLLT10 MMD MMP11 MOB3B MOB4 MOCS1 MON2 MPHOSPH9 MPZL3 MRPL49 MSANTD3-TMEFF1 MSH2 MSI2 MSL2 MSN MSX1 MTDH MTFR1L MTHFD2 MTHFR MTMR2 MTUS1 MXD1 MYADM MYB MYBL1 MYBL2 MYCBP MYCN MYLK MYO1F MYORG MYT1L MZT1 N4BP1 NAA10 NAA15 NAA20 NAA25 NAALADL2 NABP1 NAGPA NAP1L5 NAPG NAV1 NBR1 NCBP3 NCK1 NCKAP5 NCMAP NCOA1 NDEL1 NDP NDST2 NEBL NECAP1 NEFM NEK10 NEK3 NEK9 NELL2 NEMP1 NET1 NETO2 NEUROD1 NEUROD6 NEUROG2 NEXMIF NF2 NFATC3 NFE2L1 NFIA NFIB NFIL3 NFS1 NFYA NGF NHLH2 NHLRC2 NHLRC3 NHP2 NID2 NIPAL1 NIPAL4 NISCH NKAIN2 NKD1 NKIRAS1 NKIRAS2 NKX2-2 NME4 NME6 NOL4L NOVA1 NPAS3 NPEPL1 NPNT NPPC NR2F2 NR4A2 NR6A1 NRAS NRBF2 NRBP1 NREP NRK NRXN1 NRXN3 NSG1 NSMCE2 NTF3 NTRK2 NUDT17 NUDT4 NUMB NUP50 NUS1 NXPH1 NXPH2 NXT2 NYAP2 OAZ2 ODF1 OGN OMG ONECUT3 ORC2 OSBPL3 OSM OSMR OSR1 OSTF1 OSTN OVOL1 OXR1 P2RX1 P4HA1 P4HA2 PAAF1 PABIR1 PABPC1L2B PAFAH1B1 PAFAH1B2 PAG1 PALD1 PALM PALM3 PAM PAN3 PANK1 PANX2 PAPPA PAQR3 PARD6B PARM1 PARP16 PBRM1 PBX1 PBX2 PBX3 PCBP1 PCBP2 PCDH17 PCDH19 PCDH20 PCDHA1 PCDHA10 PCDHA11 PCDHA12 PCDHA13 PCDHA2 PCDHA3 PCDHA4 PCDHA5 PCDHA6 PCDHA7 PCDHA8 PCDHA9 PCDHAC1 PCDHAC2 PCGF3 PCGF5 PCLAF PCMT1 PCNP PCSK6 PCTP PDAP1 PDCD10 PDCD11 PDCD4 PDCD6IP PDCL PDE12 PDE3B PDE5A PDE7A PDGFB PDHB PDIA6 PDIK1L PDK4 PDP2 PDPR PDS5A PDSS1 PEDS1 PEDS1-UBE2V1 PEG10 PELI1 PELI2 PEX11B PEX13 PEX5 PEX5L PFDN6 PFKM PFN2 PGCKA1 PGGT1B PGK1 PGM1 PGM3 PGP PGRMC1 PHACTR2 PHACTR4 PHETA2 PHF13 PHF19 PHF8 PHLDA3 PI15 PI4K2B PIAS2 PIAS4 PICALM PID1 PIGA PIGU PIGW PIGX PIM1 PIP4K2A PIP4K2B PIP4K2C PIP4P1 PIP4P2 PITPNM3 PITX2 PKIA PKN2 PLA2G15 PLA2G3 PLAG1 PLAGL1 PLAGL2 PLBD2 PLCD1 PLCXD3 PLD3 PLEKHA1 PLEKHA5 PLEKHA8 PLEKHG7 PLEKHH1 PLEKHO1 PLPP1 PLPP3 PLPP6 PLPPR4 PLRG1 PLSCR4 PLXNC1 PLXND1 PMAIP1 PMM1 PNISR PNPLA6 PNRC2 POGK POGLUT1 POGZ POLE3 POLE4 POLR2D POLR3D POLR3F POLR3G PON2 POP1 POTEG POTEM POU2F3 POU3F1 POU5F1 POU6F2 PPARGC1B PPFIA2 PPID PPIF PPIL3 PPM1D PPM1E PPM1H PPM1K PPM1L PPP1R11 PPP1R14C PPP1R15B PPP1R16B PPP1R3A PPP1R3B PPP2R1A PPP2R2A PPP2R5C PPP3CA PPP3CB PPP6C PPT2 PPTC7 PRDM1 PRDM4 PRDM5 PRELP PRKAA2 PRKAB2 PRKAR2A PRMT2IP PROX1 PRPF38A PRPF38B PRPF40A PRR15L PRR16 PRR18 PRRG4 PRRX1 PRSS12 PRSS22 PSAT1 PSD3 PSEN2 PSMA4 PSMD7 PSORS1C2 PSRC1 PTAFR PTCH1 PTEN PTGFR PTGS1 PTH PTHLH PTP4A1 PTPN13 PTPN3 PTPRA PTPRD PTPRJ PTPRR PTPRU PUF60 PURA PWWP2B PWWP3B PXMP4 PXT1 PYGO2 QKI R3HDM1 RAB11B RAB11FIP4 RAB15 RAB22A RAB23 RAB27B RAB32 RAB38 RAB3C RAB40A RAB40AL RAB40C RAB4B RAB7A RAB8A RAB9A RAB9B RABGAP1L RAD21 RAD23B RAF1 RAG1 RALB RALGDS RALGPS2 RAMAC RANBP3 RANBP9 RAP1B RAP2B RAP2C RAPGEF2 RAPGEF4 RAPGEFL1 RARB RARG RASA1 RASD1 RASEF RASGEF1B RASGRP1 RASL10B RASSF8 RB1 RBBP6 RBFOX1 RBFOX2 RBM15 RBM22 RBM6 RBMS1 RBPJ RCBTB1 RCC2 RCN1 RCN2 RDH10 RDX RECK REEP3 RELN RELT RET REV1 RFLNB RFTN2 RFX3 RFX6 RFXANK RGP1 RGPD6 RGS14 RGS16 RGS17 RGS2 RGS7BP RHEBL1 RIC1 RIC8B RICTOR RIMOC1 RIMS4 RIOK3 RIPOR2 RMDN3 RMND5A RNF122 RNF125 RNF138 RNF139 RNF141 RNF144B RNF150 RNF157 RNF183 RNF20 RNF215 RNF217 RNF220 RNF24 RNF34 RNF38 RNF44 RNF7 RNFT1 RORA RORC RPL14 RPL36A-HNRNPH2 RPP14 RPRD1A RPRM RPS3 RPS6KA3 RPS6KA6 RPS9 RPUSD2 RRAD RRAGA RREB1 RRM2 RRP1B RSAD2 RSBN1 RSPO2 RSPO3 RTCA RTCB RTL9 RTN4 RTN4R RUBCNL RUFY3 RUMY2 RUMY4 RUNDC3B RUNX1T1 RUNX2 RWDD4 S100A10 S100A8 SALL1 SALL3 SALL4 SAMD12 SATB1 SATB2 SBK1 SBSPON SCAF4 SCAMP1 SCD SCML2 SCN1A SCN2A SCN3A SCN4B SCN8A SCN9A SCOC SCX SCYL3 SDAD1 SDK1 SEC14L1 SEC16B SEC22C SEC23A SEC23IP SEC31B SEC61A2 SECISBP2L SEH1L SELENOI SEMA3A SEMA4C SEMA4G SEMA5B SEMA6B SEMA6D SENP2 SENP5 SEPHS1 SEPTIN11 SEPTIN7 SERBP1 SESN1 SESTD1 SETD3 SF3B1 SGK1 SGK3 SH2B3 SH2D1B SH2D2A SH3GL2 SH3RF1 SHOC2 SIAH1 SIAH2 SIDT2 SINHCAF SIPA1L2 SIRAL2 SIRT1 SIRT4 SIX1 SIX6 SKI SKIDA1 SKIL SKP1 SKP2 SLC10A2 SLC10A3 SLC10A7 SLC12A9 SLC15A4 SLC16A10 SLC16A14 SLC16A2 SLC1A4 SLC20A1 SLC22A17 SLC22A5 SLC25A16 SLC25A18 SLC25A22 SLC25A24 SLC25A27 SLC25A32 SLC25A34 SLC25A4 SLC29A3 SLC2A1 SLC2A12 SLC2A14 SLC2A3 SLC30A1 SLC30A4 SLC30A6 SLC35D2 SLC35D3 SLC35E4 SLC35F1 SLC35F4 SLC35G1 SLC38A7 SLC39A9 SLC41A2 SLC48A1 SLC4A4 SLC52A3 SLC5A11 SLC5A6 SLC5A9 SLC60A1 SLC66A1 SLC6A1 SLC6A15 SLC6A17 SLC6A4 SLC6A5 SLC6A9 SLC7A10 SLC7A2 SLC7A7 SLC8A2 SLC9A6 SLC9A9 SLIT2 SLITRK6 SMAD1 SMAD3 SMAD4 SMAD5 SMAD7 SMAP1 SMARCA2 SMARCAD1 SMARCD1 SMC1A SMCR8 SMIM14 SMIM3 SMLR1 SMPD1 SMUG1 SMURF2 SNAI1 SNAP23 SNAP25 SNAP91 SNAPIN SNCG SNIP1 SNN SNRK SNX10 SNX11 SNX16 SNX30 SOBP SOCS1 SOCS3 SOCS4 SOCS5 SOCS6 SOS1 SOS2 SOWAHA SOWAHC SOX13 SOX2 SOX4 SOX5 SOX9 SP8 SPAG7 SPHKAP SPINDOC SPIRE1 SPOCK3 SPRED1 SPRY1 SPRY2 SPRY3 SPRYD4 SPTLC1 SPTSSA SREK1IP1 SRL SRP72 SRPRA SRSF10 SRSF11 SRSF3 SRSF7 SSBP2 SSR1 SSR3 SSTR3 ST3GAL1 ST3GAL6 ST6GAL1 ST8SIA3 STAB2 STAC STAG2 STARD3NL STAT3 STC1 STEAP3 STIM2 STIMATE STK26 STK33 STK38 STK39 STK40 STMN2 STOX2 STRADB STRBP STRIP1 STUM STX17 STX2 STX3 STX4 SUCLG2 SUCNR1 SUCO SULF2 SUMO3 SURF4 SV2A SVEP1 SWAP70 SWT1 SYDE2 SYNCRIP SYNDIG1 SYNE1 SYNGR3 SYNRG SYS1 SYT1 SYT10 SYT2 SYT3 SYT4 TAB2 TAB3 TACC1 TACR3 TADA2A TAF15 TAF4B TAF7L TAGLN TARBP2 TASP1 TBC1D10B TBC1D19 TBKBP1 TBP TBPL1 TBX5 TCAIM TCERG1 TCF7 TCIM TDRKH TEAD3 TECPR2 TENM2 TENT2 TENT5A TEPSIN TESK2 TET3 TEX19 TEX2 TFAP2D TFCP2L1 TFDP1 TFRC TGDS TGFBI TGFBR1 TGFBR3 TGIF2 TGM6 THAP1 THAP12 THAP9 THBS1 THRA THRSP THSD7A THUMPD1 TIA1 TIAM1 TIMM17B TIMP3 TLK1 TLL1 TLNRD1 TMC7 TMCC1 TMED2 TMED4 TMED8 TMEFF1 TMEM100 TMEM106B TMEM120B TMEM121 TMEM121B TMEM135 TMEM143 TMEM147 TMEM154 TMEM164 TMEM170A TMEM170B TMEM178B TMEM181 TMEM185A TMEM229A TMEM229B TMEM234 TMEM248 TMEM255A TMEM26 TMEM267 TMEM41A TMEM65 TMEM74B TMEM87A TMOD2 TMOD3 TMPPE TMPRSS11A TMPRSS2 TNFRSF1B TNFSF13B TNFSF15 TNFSF9 TNKS2 TP53 TPD52L3 TRABD TRABD2B TRAF3IP2 TRANK1 TRAPPC14 TRAPPC8 TRIB1 TRIB2 TRIM17 TRIM23 TRIM41 TRIM5 TRIM71 TRMT112 TRO TRPC3 TRPM7 TRUB1 TSC1 TSC22D2 TSPAN18 TSPAN5 TSPEAR TSPYL2 TTC14 TTC31 TTC39A TTL TTLL4 TTLL7 TTPA TUB TUBA1A TUBGCP3 TUSC3 TVP23B TWF1 TXLNA TXN2 TXNDC5 TYRO3 UBAC1 UBE2D3 UBE2F UBE2G1 UBE2G2 UBE2I UBE2J1 UBE2V1 UBE2V2 UBE2W UBE4B UBFD1 UBL3 UBQLNL UCP2 UCP3 UFM1 UGCG UHRF2 ULK2 UNC5A UNC79 UNK USP19 USP21 USP25 USP3 USP38 USP42 USP44 USP45 USP47 USP48 USP6 USP6NL USP8 USPL1 UTRN VAMP1 VAMP7 VAMP8 VAPA VAPB VASH2 VASN VASP VAT1L VAV3 VCF1 VEGFA VGLL3 VIM VIP VKORC1L1 VMA21 VOPP1 VPS26B VPS4A VSNL1 VSTM5 VTA1 VTI1B VWC2L WAPL WARS2 WASF1 WASL WBP11 WDR44 WDR82 WDTC1 WEE1 WIF1 WIPI2 WNK3 WNT10B WNT3A WNT4 WNT7A WNT9A WNT9B WRNIP1 WWC1 WWC2 WWP1 XK XKR4 XKR6 XKR7 XKR8 XPO7 XRN1 YAP1 YBX1 YBX2 YOD1 YPEL2 YPEL5 YRDC YTHDC1 YWHAH YWHAQ YWHAZ YY1 ZBTB10 ZBTB11 ZBTB16 ZBTB18 ZBTB2 ZBTB26 ZBTB34 ZBTB39 ZBTB44 ZBTB46 ZBTB47 ZBTB5 ZBTB7C ZBTB8A ZBTB8B ZBTB9 ZC2HC1A ZC3H10 ZC3H11A ZC3H3 ZC3H6 ZC3HAV1L ZCCHC14 ZCCHC2 ZCCHC3 ZDHHC13 ZDHHC14 ZDHHC16 ZDHHC21 ZFAND5 ZFC3H1 ZFP36L2 ZFYVE26 ZHX1 ZMAT3 ZMPSTE24 ZMYM2 ZMYM4 ZNF10 ZNF106 ZNF200 ZNF202 ZNF275 ZNF280B ZNF341 ZNF362 ZNF367 ZNF382 ZNF391 ZNF449 ZNF451 ZNF473 ZNF512B ZNF516 ZNF521 ZNF583 ZNF608 ZNF609 ZNF618 ZNF621 ZNF622 ZNF641 ZNF644 ZNF654 ZNF689 ZNF697 ZNF70 ZNF710 ZNF740 ZNF774 ZNF784 ZNF879 ZNHIT6 ZNRF1 ZNRF2 ZPBP2 ZPLD1 ZSWIM3 ZSWIM6 ZYX
